Paper: PMC12174739 (part 1 of 2)
Gene lists read by software from the paper's tables and supplementary files (Rummagene). Names were converted to human gene symbols, whatever the organism studied; row order is not kept.

Column: ANA-98-67-s005.xlsx-S7-Unnamed_1
Genes (800): S100A9, HID1, ACAN, CDC42EP1, UNKL, PPP1R3C, CPNE7, CARNS1, ANXA2, CATSPER2, GNG8, PIRT, CSF3, SLC35E4, CNTFR, ABCB6, TTC9C, NSL1, AOX1, CHPF, AKT2, PAPOLA, TNFRSF6B, IRF5, CAMK2N2, HDAC11, UBE2S, G0S2, CCDC142, RASAL1, GADD45G, RHPN1, CFD, NDRG3, NLRP2, DGKZ, PNPLA7, GNPDA1, RTN4R, GATA3, HERPUD1, FOLR2, MLF1, NCKAP1L, LPAR4, CIROP, EMP1, DLGAP3, FSCN1, CYP2S1, LZTS1, ATAD3A, CD44, ADAMTSL2, LGALS1, FOXE1, PNMA8B, TBC1D13, CCDC85B, KLF5, BRICD5, C11orf96, BMP2, GAMT, TLE2, SDF4, GRHL3, LRRC24, MERTK, TGFB2, CIRBP, EGLN2, MYBPHL, TMX4, COL16A1, NDOR1, NUTM2F, H2BC13, SHROOM1, MT1A, SPEF1, ARHGDIA, MAN2A1, GNG3, LGALS3, SPACA6, BRSK2, PLSCR4, NR4A2, KIF19, AMBP, CYP2W1, MMP2, GOLGA7B, SLC25A6, CBLN4, CCRL2, ETS1, DOHH, LONP1, COL11A2, ADAMTS4, SPTB, PLXNB1, NRGN, PDLIM1, ZNF526, SYT12, MIB2, LOC102724428, ST3GAL4, MSR1, SH3TC1, FOSL1, BTBD17, APBA2, VIM, ABCA1, WIF1, IGLL5, STMN3, NDUFS7, GCLM, TTC9B, TNFSF14, GPNMB, DOK1, JAML, ZHX1, LDB3, SOX6, PGAM2, FXYD5, SH2B1, ITGA4, PHYHIP, ZNF768, CFI, DYRK2, ZDHHC22, ITGB2, ALPK1, IRF3, CRIP2, PPARG, CNN1, TSPOAP1, PRRC2A, WASHC1, EVI2B, ALDH2, EHBP1, PRRT3, USP5, MASP1, MPPED1, PRKAR1B, S100A6, LHCGR, DEFA3, HILPDA, DUXB, CR2, TTR, GRAP2, SELENOO, SV2C, MVK, OPLAH, ZNF428, MAG, BCL6, PHEX, PDPN, ZEB1, RAMAC, S100A10, CEND1, FA2H, CNOT3, PLRG1, GPR162, SAMSN1, OLR1, NANOS3, PICK1, UTRN, MED25, CCNL2, CACNG7, DDIT4L, KLF9, NCDN, FCHO1, INS-IGF2, COLEC12, CHI3L2, ATAD3B, CLIC1, IKBKB, FBXL18, MAN2C1, TLE5, DENND2D, ADAMTS14, CCDC124, RAB3A, CFAP410, IGSF8, COL7A1, LIPE, POLR2F, ARL6IP4, TUBA8, GOLIM4, GBP2, LIPC, ZNF775, FABP7, CSRNP1, CHD5, EGFL7, TMEM145, STXBP1, DPP7, ATP6V0C, APBB1, DPYSL4, RAB40C, SLC35B2, ENGASE, CAPN8, EXOC7, EVI5L, RIN1, LINGO1, MYRFL, PLEKHM2, GSR, PALLD, USP6, LLGL2, CHGB, LYZ, PDE8A, ABCC8, EEF1A2, PDE4DIP, HBG1, MAN1B1, ARHGDIG, RASGRP2, SOD1, PER1, ZDHHC8, P2RX7, NPPC, SNAPC4, MAN1C1, DVL1, ARHGEF18, PGD, SRRM3, OR7C1, C1QTNF6, EGR1, KIFC3, TNK2, CACNA1H, CDK10, MT2A, TXN, SCAMP5, PIN1, ZNF500, CKB, GP1BB, PLIN1, H2AC20, H4C6, APOC1, SLC38A1, ANXA1, CUL3, HMOX1, FMO1, CUL9, TRIM34, FAIM2, RABEP2, IGSF21, TM4SF18, SYNPO2, RANGAP1, DPP6, HHATL, SULT1C2, GLS, TUBGCP6, TMEM132A, TAF6, SIGLEC1, SNX22, MYH7B, GCLC, FTH1, MRPL4, OR7A5, STAG2, GJB1, KIFC2, MTA1, LMTK1, SHC2, SPP1, INTS1, MAPKBP1, ZER1, CITED4, ME1, ARPP21, CD96, OLIG2, SYMPK, FCER1G, KEAP1, TMEM175, TMEM63A, GDPD5, PLAC8, HS3ST3B1, MGRN1, EPCIP, CCL5, KLRK1, RND3, CCDC106, PCSK5, SEZ6L2, CPT1C, PALM3, CFAP157, CCN5, NCF4, ANO3, HTR2C, RASA4, TCEAL6, SBF1, MAFG, CES4A, DHCR7, IDH1, WSB1, DPP4, NR4A3, D2HGDH, CASP1, SLC12A9, ADORA1, NTNG2, IQGAP2, ESRRA, FUZ, FPR3, TNFSF8, USP14, LRRC73, MAST1, MTCH1, RBM47, PENK, ACAP3, MVD, ACTR1B, MRTFB, SMPD3, CAMKK2, FKBP5, NOXA1, GSG1, SLC25A22, KCNK4, MAF, MARCO, CENPF, LILRB5, FAAP100, BCAR1, LARP7, PI4KA, CCT7, TNFRSF12A, DNAJB2, RBCK1, CD2BP2, ITPRID2, FCGBP, NPM2, MAX, DNASE1L1, TELO2, ADGRG6, LMF1, LPL, FUT6, STMN4, ADM, PTPRC, IL2RG, PTGDS, OSBPL7, G6PD, AGRN, GASK1A, NFKBIB, CRTC1, NQO2, HACD3, ANOS1, SGTA, FASTK, SERPINA3, PSMA3, CAT, TMEM59L, PTMS, SUN2, ATF3, GPI, SIRT2, STIP1, SIN3B, PDGFRA, TFE3, SLC25A48, HAUS5, SGSM3, BACH1, YBX3, SELE, ANKS3, IL9, CCL2, GSK3A, PLCXD1, STC2, FECH, PCP4, KCNC1, KMT5C, PDIA2, ZSWIM7, PNPLA2, CEP170B, BAG3, CD82, TECPR1, AGAP3, DAO, INF2, COL8A1, GPX2, BMP10, ASPHD1, ONECUT2, DRD4, C11orf21, KIF1C, SNRPN, ASPSCR1, CERCAM, ANTXR1, HIP1R, ITGB1BP1, GNAI2, MAFB, MYL9, KLHDC4, SYNDIG1L, FUS, SEMA3B, MAP1LC3A, RALGDS, IRF4, VEGFA, ASPA, CBR1, TKT, ZNF367, LY86, GSTA5, CPEB2, ITK, GADD45B, C7, CPHXL, SFMBT2, FANCC, GSTA1, PIR, NIBAN1, FBRSL1, HSPA6, S100P, EPS8, ADAMTS13, COQ4, COL9A2, CYP1A1, TOMM40, IFI30, SLC66A2, SLC37A2, CPB1, MICB, KCNJ5, SORBS1, PLXNB3, MS4A7, CDA, SH3GLB2, SYNGR1, AK4, AGAP2, INSM1, TMEM235, LRSAM1, MAPK8IP3, PIGQ, ATF6B, SLC28A2, ASPNAT, TAMALIN, FXR2, SH3GL3, ANGPT1, MYO15B, ADA, FRMD3, EXTL1, S100A12, DAB2, ODAD1, KCNH2, MCAM, SERPING1, EMD, CNN3, TXNRD2, VSTM2B, HES6, PRDX1, ASB1, TPRN, RAB4B, KCNJ9, MZF1, FTL, MT-ND6, LTBP3, GPD2, PDS5A, PRKCZ, CABP1, SUGP2, GRIN2C, UBAP1L, NUP62, CHST1, ITPR2, HSP90AA1, NDUFAF4, DKK2, TARP, RPS6KB2, CPEB3, PPP1R12C, F13A1, CPAMD8, MATCAP1, ATXN2, NEK1, HINT3, ASIC1, SIGLEC11, PCBP4, ADGRB1, CDK18, TRHR, CLPP, KLC2, DAAM1, COL9A3, PACS2, PRR7, C8orf82, GBP3, P2RY8, PABPC4L, PLK5, OGDHL, SLC3A2, SFN, MS4A14, ZNF865, RAB23, CAPN1, ADAM11, HBE1, DNAH2, DDR2, FTCD, GGA1, RGS11, KLHL22, ARFGAP1, NISCH, TMIE, TNFRSF25, PLA1A, MT1X, KIF1A, ZNF358, MBNL1, CRHR1, CCL4, SCRIB, CP, PPIB, NDRG2, PCP4L1, CD163, FBRS, CMTM5, PKD1, S1PR3, SGCD, REX1BD, CHI3L1, CAMK2B, ZWINT, SLFN13, SOHLH1, ARRDC4, NRN1, RXRA, DBNL, GPSM1, ZSWIM9, VCP, SQSTM1, MAPK11, ATP6V0E2, DTNA, ZFR2, AS3MT, FAM3A, TXNRD1, TAF11, ATP1A3, PLEKHG3, TRIM46, SLC16A12, IKZF3, ANGPTL4, DNLZ, ZNF276, UBB, IGF2, CXCR2, KLHL6, IGFBP2, SPIRE2, SRCIN1, TAB2, ANKRD11, RASL10A, PIDD1, CCR1, CIMAP2, RFTN1, HSPA1A, CXCL1, ADGRB2, RCOR2, OSGIN1, PEBP4, TMEM259, ESF1, EMCN, H4C8, CD8A, SCAF1, CETP, EPN2, SMC1A, RBX1, MAOB, SEPTIN12, MLPH, TMEM240, AIFM2, GUCY2D, CPNE4, MT1E, PLD3, FBLN5, BEGAIN, CLASRP, NDST1, GBP5, C1QTNF4, DPYS, MAP3K10, VWA5B2, EPHX1, SLFN12L, SPHK1, PRODH, SMARCC2, MOAP1, MGAT5B, MAPK8IP1, TPST1, CKM, TECR, GNAO1, MAP7D1, ATG2A, GPR65, ERP29, CHTF18, GNB2, PLEKHJ1, PPARGC1A, EML2, STAC2, ABCC3, GSTA2, DMPK, ABCA2, ARC, PCSK1N, NEFM, HPCA, TOM1L2, SLCO5A1, CD209, ANO6, TALDO1, GPRC5A, HK2, DBF4B, NQO1, NKX6-2, MAST3, HLA-DRB5, CD68, HTATIP2, MT1M, HGF, KAT2A, ECM2, GSTP1, ARPC1B, PAQR6, CELF3, CLSTN3, ZNF799, PLSCR1, CACNA1E, GPR155, BTBD2, TENT5C, HBB, DNAJA1, LMTK3, SOD3, TUBA1C, ZNF580, ALDH1A2, MID1IP1, TRPV1, SREBF1, RUNDC3A, PTGES2, CRIPTO, P4HTM, CD22, LRFN2, HCK, P2RX1, GSTA3, CD84, PPARGC1B, SCART1, GADD45A, ABTB1, BDH1

Column: ANA-98-67-s005.xlsx-S8-Unnamed_1
Genes (2191): QDPR, NR2F2, TNFRSF10D, BACE2, NFAM1, PROK2, S100A10, KLK6, SLC7A5, SLC49A3, GABRG2, OR13A1, RCSD1, HPGDS, PLPPR1, KCNJ5, ZNF536, DENND2D, EFCAB12, MROH6, SPAG6, SLC1A5, PYHIN1, FLNA, THSD1, BMF, INSR, TMOD4, PGGHG, SLCO2A1, SPINK6, BEST4, PNPLA3, PECAM1, EVI5L, LRRC32, DZIP1L, ST6GALNAC6, CRLF1, TRHR, VEPH1, RASGRP4, C8orf34, TNFRSF10A, FGD6, FERMT3, FHAD1, LDB3, RAB42, KLHL4, LOC102723996, APOL3, MYH7, SPATA17, WDR49, C8orf88, DNAJB1, HBG1, GSTP1, PHLDB2, ANGPT1, TSHZ2, NRXN3, CLMN, LRRC2, SEMA6A, GIMAP5, RPL17, TMCO5A, SLC16A13, OLFM4, ANTXR2, PCDH18, CFAP46, CYP2A7, CUL3, PLEK2, MFAP4, S100A11, PTPN22, DIPK1C, ADCY4, PDLIM1, ERP29, GPNMB, SULT1C4, PLK2, AQP9, TMEM204, ST8SIA4, ICOSLG, LCP2, HS3ST3B1, B2M, KCNJ12, ZIC5, CCDC192, CFAP161, SPTBN2, OLIG2, FSTL1, ZBP1, BMP3, CYP3A43, RUNX3, DPF2, IGSF6, PCBD1, PRSS23, KIFC3, CDC42EP1, OR1K1, PSG3, ERVMER34-1, OAS2, MYL6, A2M, VMO1, TRIM59, CD59, TBX15, AEBP1, LHX6, MYRF, IFNAR1, LAPTM5, TRABD2A, TMEM144, MMRN2, EMCN, AADAC, DYNLT5, ERBB3, ADGRA2, PRRT4, STON1-GTF2A1L, CFAP47, IFNA2, INHBB, SULF1, TRPV5, AOX1, LPAR3, EFNA1, HPD, CD4, ZNF708, HECW2, PRKCH, SULT1B1, SYTL1, CCT7, KCNK6, FAM227A, MS4A7, TRIM25, SLFN12L, MCAM, CFAP43, SLC26A3, DOCK2, ABHD6, NLRP6, TFAP2C, TGFBR3, MT2A, SOX8, MSRB3, FLII, SLC10A1, LIPC, MFGE8, USP6NL, SPRY1, ABCC3, LOC101929805, DIAPH3, COX4I1, MAFB, ARHGEF19, PTMS, KCNK7, FMOD, CFAP299, RBM20, PARP12, TMPRSS6, CDCP1, CD96, HIVEP1, PLA2G15, NUPR1, AMIGO2, ANXA2, ACTN2, SLC9A2, CNN2, CD6, CGAS, CACNB2, C6orf118, MAP3K8, NINJ1, SLC43A3, GSTA1, MORN5, APLP1, FCGBP, HMCN1, OR4F21, VNN2, HHATL, CDKN2A, IKZF3, MYO1C, TLCD2, NOSTRIN, CMTM5, FCGRT, MNS1, KLRK1, APBB2, SHC4, ASPA, TENT5C, PKLR, DERL3, SARS2, ZIC3, SERPINI2, CLEC5A, EMP3, TTC29, PYGB, C1orf141, TM4SF1, ACP5, GIPR, BSG, NUP62, SPR, PRLR, CEBPB, SPINT1, MMP2, HSPB1, LDHB, CAPS, SIGLEC16, UNC93B1, KITLG, TSPAN9, ARHGAP18, KYNU, TMCO4, ALKBH1, PTPN14, SPMIP3, CRACR2B, MTUS2, CTTNBP2, GRAPL, CD74, COL8A2, SPOCK2, LILRB5, TLE3, GIPC3, PACSIN3, GCSAM, TP63, HLA-DRB5, CLEC2D, KLHL1, H3C14, B4GALT1, RAMP3, PGM5, CADM3, ECSCR, SDC1, TCN2, RRAS, TM7SF2, PPIB, PIP, PLEKHG4B, RNASE1, SYNPO, TMEM176A, EIF4E, EPSTI1, PRR18, SLC6A16, HLA-DQA2, PTPRH, OLAH, ROR2, GPD1, RFLNB, CENPB, WNT16, SLC5A11, JAM3, PTGFR, SCN1B, IL2RG, IDH2, TSPAN2, TLE5, CDCA7, RIPOR1, GFI1, MAP6D1, HLA-DPB1, TEKT1, HLA-DRB1, CAT, RFX2, VASP, NMB, RAB43, HBA2, DNAJC6, FAM81B, JAML, TEAD4, KANK3, GPIHBP1, MPZL3, ARMC3, MAP3K19, STMN1, HSPA12B, HOXD3, CCDC141, RETREG1, KANK2, GBP2, NECAB1, CASP10, WNT5B, JCAD, GCH1, LOC102723750, FZD1, IARS1, SORBS1, SH3TC2, VNN1, FPR3, CCDC102A, RPGR, PLAC9, CLDN14, ZC3HAV1, FLVCR2, PODNL1, SAPCD2, TAGAP, ITPRID1, LMTK1, RHOU, EBF1, CDH5, GNGT2, MGAM2, C1QC, NAALADL1, TAL1, CFAP100, RBM47, MPEG1, TEX26, PRUNE2, DOK3, GNA15, GPR146, PGRMC1, SLC16A8, RGS14, ST3GAL4, CPEB3, F2R, LPCAT1, PNLDC1, TKT, MSC, GPR88, PCCB, TEX9, PLCB4, SEMA3F, NUP62CL, TSPAN17, DUOXA1, SLC52A3, USP17L1, GPR62, IRF6, SPEF1, CYYR1, ZBTB46, GBP3, SYNPO2, SLCO5A1, PICK1, GJA1, CCRL2, PLIN3, RAC2, CFAP300, ERN1, PLBD1, EGFL7, CLXN, ACP7, MYCN, CRIPTO, SOFU1, PTPDC1, EPHB2, EID1, CFAP52, DRAM1, EDN3, SMAD1, ICAM1, LRRC43, ITGB2, DPM1, CD93, SCG2, ZNF503, CCN2, HK2, CLEC1A, PIAS1, IGL, PHETA2, SIGLEC14, TNFSF12, ITK, PODXL, TMC1, H4C6, RBMS1, CYC1, FAM124B, HRH1, ASGR2, GIMAP8, LMNTD2, CTNNA3, CNTN2, VIM, ITM2A, GJA5, SOD1, MCOLN3, COL1A1, IP6K3, SLC24A4, C3orf52, RNF43, YAP1, KRT12, DMRT2, FOSL2, CUL5, LMO2, DNAH11, NLRP1, SLA, SYT1, BATF2, CTSZ, HS3ST3A1, EHBP1L1, CD300C, FNTB, CFAP206, PDIA2, RIPOR3, NKX2-2, LTBR, OR52B6, EVC2, FLG, GATA3, ARAP3, CFAP44, DUXB, DNAL1, ADAP2, GNAI2, RNF144B, GSR, TTR, LRRIQ1, BTC, VWF, BTG4, ADPRH, PLA2G7, BATF, SLC7A14, TYROBP, MEIS1, CAP2, ODAD4, CPVL, SIX5, PSG5, PDGFB, CHD9NB, HHIP, TRPC6, FLT1, CPLX2, SOX10, KCTD12, SDR42E2, CD58, ZFP57, SIGLEC7, COL11A2, CIMAP3, GTF2A1L, LRRTM2, FTL, LOC112267968, BTK, GPR37, PPP1R18, NRP2, RAPGEF5, MT-ND4, PROB1, CARD6, CEMIP2, PMEL, TRAPPC10, ADSS1, ASCL2, GAB3, MEI1, PAPSS2, KIF19, TNFAIP2, CASP1, PSTK, APOBR, TRIM5, EDIL3, PAQR5, ZNF831, HBE1, PHF7, CD34, MOB1B, IGF2R, MGP, ROBO1, HIP1R, RSPH14, ABCC6, CRIP2, C5orf58, SLC16A5, C7orf57, GNPDA1, SECTM1, LRP2, APOL6, TMEM125, OBSCN, MS4A14, THY1, DRC1, RAP2B, BMP2K, PABPC4L, UBB, FLT4, ATP1A2, CCDC74B, LRCH1, CHGA, EYA2, RSPH1, BCAR3, MYL9, CBX2, PEBP4, MAPK15, ESAM, CASS4, MEOX1, KEAP1, SYNGR3, PEBP1, LRG1, SAMD9L, LAMP2, LOC100653133, HIGD1B, LPAR2, GPX3, FXYD4, SFRP4, MFSD2A, LCK, KLHL6, EPHA1, KCNJ15, ADAMTS14, USP14, SCG5, TPRG1, CIB2, TAS2R40, TMPRSS5, LGR5, PCBP4, MYO5C, SQSTM1, RPS4X, MPZ, ATP5F1B, SPOCK3, INSM1, UBA1, PMAIP1, LSS, SMAGP, MEST, DNMBP, FXYD5, CADPS, DNAH3, PTPRQ, CKM, CCDC88C, OPLAH, CDC42EP4, NOS3, STON1, RASEF, SGK2, MAG, GPRC5B, CD68, GRID1, CABP5, VANGL1, KLF9, HEBP2, ARPC1B, SEMA3D, TXN, LILRB2, TMEM151A, TNFAIP6, TSPAN6, KIAA2012, CFAP97D2, SNAP25, MARCHF6, LRRC61, TBC1D26, SLC2A2, CYP2B6, H3C15, ELOC, ANAPC5, ODAD1, TMEM139, MKRN3, FTCD, TENT5B, JDP2, ENPP4, TNFRSF4, SLC39A4, PICALM, IL16, CTSC, MT1X, MT-ND3, DNAI1, CNTNAP3B, RAPGEF1, TMIE, NYNRIN, ABO, SRCIN1, TBX3, FMO2, TFCP2L1, COL1A2, F11, ARHGEF35, TBC1D4, ITGAX, RAB11FIP1, CASP8, PRKD2, HLA-DQB1, NR4A2, CD33, PLA2G4A, GBP4, FAM107A, DOK1, TALDO1, MYLK2, PTPRG, PADI2, TAS2R39, PWWP2B, AJUBA, ANGPTL5, H3C10, CXCL12, S1PR5, IGLL1, HCN2, DPEP2, PKD1L2, CFAP45, GFRA2, MACC1, ANXA1, PPARGC1A, MATN1, PLSCR2, ADCK1, FBLN2, GREB1L, HMGN5, GFAP, HSD11B1, SH2D3A, KLF5, RPH3AL, ECM2, SVIL, SH3BP5, SLC6A15, OR1L4, CD163, CD14, ITGA6, NRBP2, PSTPIP1, NFKBID, SPAG1, PRX, PRRG1, TPRN, RBMS3, TPD52L1, ACVRL1, DSG2, NHS, PNMT, ST8SIA6, RASGRP2, GSTA3, TRAF5, CHP2, ALX4, TNFSF10, LOC105373071, AKNAD1, AGPAT4, SPN, MAP3K20, CFAP276, GLRB, HSPA2, HTRA4, DPP4, CMTM6, SH2D1A, TRDN, STIP1, RASIP1, TRAM2, PRSS50, PRDX1, ZIC2, INA, SLC26A7, DNAH5, STARD8, ATF3, ODAD2, LMNTD1, NPAP1, EIF5, SKOR1, PLEK, MARCO, TNFRSF11A, PPIL6, GALNT5, PIK3R4, RASSF9, CNGA3, DBNDD2, TNFRSF19, GOLIM4, LHCGR, PPARG, TEAD2, PLAU, PSG4, SIGLEC11, CAPN13, JCHAIN, PTGDS, FEZ1, ALS2CL, PCED1B, SULT4A1, GRHL3, KLHDC8B, TMEM215, SEMA3B, KIF25, CFAP61, LILRA6, ADGRF5, PMM1, MERTK, NDUFAF4, ADGB, MYCT1, SLC25A13, SLC28A2, RBM24, ATOH8, ATP10A, MT1E, CFAP74, TBX18, CCR4, LRRC25, IL1R1, LBH, SCHIP1, BIRC7, TNFRSF11B, PROS1, MFNG, CDH19, WEE1, PPIF, SEMA4D, CCDC60, LOC107987269, HAPLN3, AHNAK2, GLDN, PPARGC1B, EIF4EBP1, IQCM, ARL11, CNN1, ZNF367, E2F7, ZNF366, ANG, HLA-DPA1, MT-CYB, ALDH1A1, MPC1, TMEM44, ABCA4, TRIM6-TRIM34, PRR29, RCOR2, CTSW, IQCJ-SCHIP1, NCOR2, SPATA6L, DAPK2, NOS2, RHOH, GPR55, BCAM, NPHP1, NDUFS7, DNMT3L, COLEC12, TGFBR2, ECRG4, FECH, F13A1, MLPH, GABBR2, KCNG1, H4C11, PPT1, GLI2, ZBTB42, ZSCAN21, CXCL16, SESN2, KIF26A, ENO2, CHST15, BARD1, RAB13, CA14, TTYH2, PLD1, LGALS3, USP46, ISM1, TNS3, SYNE1, CXCL10, VCP, ORAI3, GIMAP6, ENG, PPM1H, PREX1, ALDH1A2, SRARP, RIMBP3B, GPR65, CXCR5, OR1L6, CALB2, AKAP6, IL4R, RAB36, CDKN2B, CNDP1, GJC2, STEAP3, PGR, PALLD, RUNX1, MKNK2, TES, IFITM1, ZNF703, NHSL3, PPFIA3, RTN2, SH3PXD2B, TMEM52B, C5orf63, CXCR2, SKAP1, INSIG1, CTSS, HTATIP2, SEC14L4, ETS1, CARD16, MYOF, SGCA, ABCA2, TEDDM1, SAMD5, PTGIS, NCF4, LDAF1, ARL15, RCN3, CDC42EP3, NAGS, TPST2, USP17L4, SLC12A1, CAPG, CYTIP, DCX, TEKT2, FAS, BEND7, KCNQ1, LTB, HSPA6, SLC12A5, ITGA5, GSTM5, SLC40A1, SLC19A3, FER1L5, DSP, IL1B, GDPD2, LAYN, CLDN18, ETV7, NRARP, CARD10, LRGUK, KIF3C, P2RY8, TNFAIP3, ITGA4, TREM2, NKX6-2, TNFRSF10C, C12orf76, SERPINA5, ARHGAP29, CP, MT-ND6, FAM110D, SPAG17, ALDOA, SLC27A6, COBLL1, NXN, LILRB3, PRICKLE4, KCNQ4, EPHA3, LGR6, CIMAP1B, CCNB3, COL22A1, SCEL, RAB6C, GMPR, DTHD1, SERPINH1, GPR4, LUM, ANO4, NDE1, ICAM2, IGFBP2, USP54, EPCIP, SLC30A1, RHBDF2, GPRIN2, LTBP4, OMG, ZMYND15, CPNE8, ARHGAP30, SMCO4, ADAM33, CCDC69, RBMS2, GPD2, PSMA3, SEC14L6, NLRP2, PPEF1, DES, CDH18, HBA1, MAGEC3, TC2N, SCARF1, CLCN4, TSPAN4, MBP, FAM178B, SAMD4A, SLC2A10, KCNE3, CCR9, GAS2L3, CFAP157, ABCG2, DRC12, RNF13, CD300LF, HLX, ARHGAP9, STARD5, BSN, CBR1, IRF5, IKBIP, MVK, C1S, GLRA1, RAB39A, LGI2, PPM1F, HIPK1, HSD17B3, VENTX, CEP112, TNFSF12-TNFSF13, PERP, HMOX1, IER3, KAZN, HSPB6, ST6GALNAC1, C11orf52, NGFR, APBA1, PHLDB1, ZEB1, DAB2, S1PR3, SLC1A7, CCR5, SIGLEC9, MDK, FOXJ1, TIFA, ARID3C, ARL4C, MT-ATP8, RARG, GLP2R, AKR1C3, CETN2, PDGFC, IL10RA, CFAP58, TGFB1I1, VEGFC, CIRBP, DNAI4, HOATZ, DLL4, FHL3, CYBA, TMC2, RNF212, ALOX15B, MXRA5, DHCR7, DCDC2, PARVG, SLFN13, FBLN1, OGG1, SERPINF2, SLC4A1, ITGAL, MAOB, PIWIL2, SUSD2, GBGT1, SLC47A1, IL12RB1, GSTA5, TMEM67, C10orf90, PIP5K1C, SLC25A43, LRAT, ARRDC4, PKN3, CPLANE2, SLC15A3, CETP, NRM, GALNT6, HSPB7, PCLO, FAM167B, ZC3H12A, SLC12A2, TMEM37, DYNLRB2, FAM151A, CLCF1, C1orf87, PTPRC, ABCB1, SLC17A9, SCD, HHEX, OTOA, IGFBP3, ITIH2, SACK1G, LRRC46, STMN2, CLUL1, MGAT1, SHC1, LEF1, MT-ND1, SGK1, MRGPRF, VSIG2, PPM1M, SHE, ROGDI, HGFAC, IL1R2, DNALI1, FBXL6, CFHR1, RXRA, CUEDC1, OR7A5, KL, RIN1, NKX3-1, SLC47A2, CLDN5, RAB2A, CFAP73, PODN, MTSS2, CASP7, CHEK2, CDKN3, FRMPD2, IL32, WWTR1, SLC5A3, SH3GLB1, TNFRSF10B, MICB, VLDLR, SPATA18, TRPV6, VWA3B, CHIT1, MAPK8IP1, BAG3, DAO, H4C14, MAGEH1, PROX1, SCML4, BMP8A, COL9A3, SH3TC1, PIM2, GLIS2, CDC14A, NNMT, FAM13C, TYMP, LRRC71, ITPKB, CD24, LRRC74B, PAWR, LRRC18, PRKCQ, SERPINI1, FAM110A, CIMAP2, TWIST1, SYDE1, CEP68, CFAP57, CTSA, DEFB109B, SEMA7A, ME1, SLC9C2, DDR2, MPP2, SEL1L3, ENOSF1, CRABP2, SLC4A8, CD36, ACRBP, PTP4A3, EQTN, RREB1, TUBA1A, NXPH4, PLAC8, ZMYND10, VSIG8, IZUMO1, CARM1, LIPE, BMP6, ERCC5, DRC7, IFI30, ARRDC3, CRACR2A, MS4A6A, PROSER2, CPAMD8, CCDC80, IGFBP4, MAP1LC3A, GPSM3, VSTM2B, COL3A1, EFHC2, SCN7A, MYRFL, TNFRSF1A, FSCN2, EPHB4, CMTM3, C3orf22, TESK2, PLEKHG2, SMAD6, CD151, PXK, HSPD1, GASK1A, MUC12, GRAP, ZNF146, FSHR, DAW1, LGALS3BP, CASP4, PDE8A, GBP5, SH2D3C, TMC7, SHROOM3, CFH, HLA-DOA, LSP1, MEFV, RAI2, SNRPN, NINJ2, PKHD1L1, ATP5PO, CES5A, BASP1, SIX4, PALM3, RSPH4A, ALB, ITGA10, NCAM1, PLEKHG3, PGD, GGT5, ATP2A3, NEK5, CSF2RB, TMEM244, SLC39A8, XBP1, IPO13, TOGARAM2, CD209, FGF10, PDE1C, TP53I11, APOL1, SLC35F2, PLA1A, HEATR9, CEBPG, CCL3, OLFML2A, PLAUR, NMI, LRRC9, SMIM5, DIP2B, SPINK14, TMEM154, PTGDR, IL18R1, ATP10B, CD180, COL16A1, APOBEC3D, CAVIN2, DHCR24, FOXN4, FANCG, IL7R, TARP, ITPRIPL2, CGNL1, CADM4, PIK3CD, TMEM278, LY75, EPPK1, CLEC3B, HLA-B, GAL3ST1, DACT2, LOC105378571, SELENOW, IL5RA, CHRM5, NBEAL2, IL5, STAB1, ANXA3, GADD45B, GP6, GPX1, ACADL, TMEM26, BCL6B, CAPNS1, SH2D7, CITED1, RPL21, IL3, APOBEC3C, FGF9, OPALIN, STK33, UGCG, DEPP1, RORC, VAMP8, PPP1R42, TOR4A, FGD3, ALDH2, GIMAP7, GNAI1, LAIR1, FKBP8, RAMP2, INS-IGF2, CXCR4, GIMAP4, VCAM1, DCTN2, SLC6A20, CASZ1, LOC102723382, DNAAF1, PARD6G, LAT2, VSIR, MYC, CCN3, BANK1, GUCY2D, FMO1, SP140L, CYP2S1, DOHH, VWA2, EXD1, IL18RAP, KIAA1549, MICA, PTPRJ, TGFB1, HSPG2, KCNE1, SLCO2B1, LTF, MDFIC, BTBD16, COL4A5, GIMAP1-GIMAP5, IL33R, VSIG4, CD8A, C1R, RBP5, ID3, CERCAM, TPM1, CAVIN3, HEMGN, ERAP2, CPB1, ADCY7, ANGPTL4, BMP10, SLFN12, TGFB2, CYP1B1, ACTG2, IFITM3, SLC52A1, DOCK5, NEK10, FCHO1, GBP6, CST7, SLC45A3, ERG, RASAL1, PGAM1, CARNS1, ADCYAP1, CYB5A, FCMR, RGS22, SERPING1, ATG9B, C11orf21, GLUL, ARHGAP23, MR1, C1QL2, PCP4, LACC1, PIK3R5, KCTD15, A4GALT, SPON1, PTPN21, TRIB3, CMTM8, WDR74, SQOR, SOX17, JHY, LAMA5, FCGR2B, MRPS6, NRROS, CCL19, USHBP1, OR7C1, MAMDC2, VDR, BNC2, OR6V1, GAS2L2, RAC1, NAB2, F11R, ENPP2, TRPV2, DNAH9, CFAP210, AGPAT2, GPI, IGFN1, KCNAB2, SELPLG, C11orf96, RNASE4, GPR85, G6PD, OXCT2, CIMIP2C, SIGLEC1, KLRD1, EFNB1, RPE65, C10orf105, ANGPTL2, ARHGEF15, RASL12, MCOLN2, CPHXL, ARHGAP15, APOL4, AQP6, BIN1, IGSF8, RBPMS, STON2, FAM53A, ZNF860, GREM1, DUSP9, CTSD, ANKEF1, RIBC2, MT-ND4L, CALHM2, MORN3, MT-ND5, SAMD3, SAMD9, CLCA2, REP15, ZDHHC15, RNF19A, CD37, MSX1, GALNT12, FCRL6, EBI3, RIBC1, IL27RA, EFNA4, MYO3A, MYOCD, C12orf56, FOXQ1, ADGRL2, FOXL2NB, DDX4, GALNT18, CYP51A1, MYLK3, RAB33A, LGI4, SEC14L5, TGM2, ABL1, SRXN1, DNAJA1, FOLR2, CFD, FBXW12, MFAP5, GOLGA6L10, CFAP99, CTSV, NIPAL4, MRC1, NR5A2, RNF148, CD83, OPN4, EPS8L3, SLC6A8, C1QTNF4, C19orf73, C5AR1, IQGAP2, PRL, DNAH2, COL13A1, KIRREL2, ANGPTL3, RBX1, SIRAL2, BHMT, IL18, ARRB2, CSPG5, EPHB6, ARSI, LRRC10B, COL8A1, SLC9C1, CCDC40, MARCKSL1, FAAH, TRIM38, UNKL, CD200R1, NOTCH4, PTGS2, MUC19, DNM1, COL9A2, MOG, SH2D2A, FBP1, TNFRSF1B, LEPR, PHEX, SLAMF8, SMIM10, NSG1, ANKRD65, CCR1, IL6, GDPD4, IGF2BP2, STK26, NDST4, TNFRSF14, CFAP20DC, DCDC1, G0S2, CDA, GAPT, MECOM, EGF, AMELX, CHADL, KIAA0040, SLC2A9, ANO2, STX11, NCF1, AIM2, OR52H1, TRPM8, CCT8, MLKL, PLA2G4C, H4C8, ODAD3, CYB5R2, HGF, CCDC190, FCGR2C, GIMAP1, SEPTIN5, OSGIN1, TACSTD2, LY96, CYP1A1, NABP1, TMTC4, FOLH1, FES, DNAI7, ARHGAP11A-SCG5, PTAFR, WNT8A, LHFPL1, CR2, HILPDA, ANKRD11, MORF4L2, ARHGAP1, RTP1, SEPTIN3, HCST, SMIM3, GSDMD, CCDC81, COL6A3, FCN1, FAM124A, VWA5B1, COL14A1, SSC5D, THBS2, CCDC74A, SLC5A10, RERG, PSG1, AIFM2, EFCC1, ADAMTS4, DNAI3, ZBBX, BCL3, HS3ST1, ACTRT3, ABHD3, FGD5, HOGA1, TMEM92, SLC45A2, TLR5, GPX2, PLEKHA4, PRELP, PIR, MSR1, RCC1, TAMALIN, HAPLN2, INMT, JAKMIP3, SLFN11, SLC7A7, TPO, MCTP2, IRAK3, THAP12, YWHAH, TNFRSF6B, TMTC1, REEP2, KRT19, CIROP, TUBB4A, PPP3CB, BMP2, SAMSN1, ETS2, SAMD15, NSF, PYCARD, SLC3A2, VWA3A, CCDC170, TRIM2, PEAR1, LAMA3, HOXD1, IGF2, TYMS, AGMO, SVEP1, IL15RA, AHCYL1, MAPRE3, CDC45, MS4A4E, SEZ6L2, C7, IL10RB, HLA-DQA1, CYS1, SPINK5, PTGES, SLC12A7, FTH1, LGI3, FZD7, SCCPDH, HPSE, PPP1R14A, SMIM35, TXLNB, RFTN1, NECTIN2, WNT7A, CLIC3, PLEKHH1, FKBP5, BTN2A2, TLR7, SNX33, ADORA2A, GRAP2, DPYSL3, SOAT1, CAPN9, LPL, PIP5KL1, EPAS1, TMEM200B, ZP3, FCGR2A, GCNT1, SLC26A9, MT1A, ACER2, SPP1, DDX60L, TPM2, FOXC1, CAMK2G, CHRM2, CFL2, PLA2R1, SFN, MAN1A1, IDH1, ADORA3, FAM43A, CNPY1, HPN, ABCB6, KCNA3, SOX7, ITGA1, CTSB, SOWAHD, GATA2, CDH1, CPB2, GPCPD1, HKDC1, CPA2, CFTR, CIMIP5, SREBF1, TF, TMEM255A, C4B, IMPDH1, SFRP1, SASH3, UBXN10, LILRA2, TEC, CLIC2, ATP8B3, CAPN3, SIGLEC8, MT-ND2, PTPRB, PKD2L1, EZR, TFE3, FZD4, H4C2, IRF1, ANTXR1, MEIOB, CCR2, TMEM74, TBXAS1, DNAH7, FN3K, TINAGL1, NFATC2, HERPUD1, ADGRG6, NANOS1, SHISA3, PIEZO2, FOXF2, USP6, TONSL, CYP2A6, CNTNAP2, GSTA2, GYPC, CCL3L3, KIF3B, PSEN1, FANK1, IRAK2, RASSF2, TDRD1, OSCAR, BTN3A2, TIPE1, DPYSL4, RPS19, ELOVL1, CLEC4E, ANKRD37, PFKP, HLA-DMA, KDF1, ACSL5, ARHGAP25, USH1C, MMRN1, NDRG4, CHST3, ST3GAL1, APOC1, CRYAB, NIBAN2, NRP1, PEAK3, LLGL1, STXBP1, ITIH5, SLC7A9, CLDND1, SGPP2, GMNC, BST2, RBP7, TDRD10, CBFA2T3, GPR157, NTNG2, LYVE1, ALOX5AP, TMEM71, CELSR1, CFAP54, CAMK2B, INPP1, SNTG2, SCART1, FGFR2, OR5C1, GIMAP2, CD3E, IGFBP6, GAL3ST4, CERKL, CFAP107, HACD3, NFKB2, TXNRD1, EXPH5, STC2, APOBEC3G, EPHX1, TRIB1, TNFSF14, CD48, TFEC, RND3, TGFBI, CCDC34, MYO7A, IRF4, SULT1C2, TGFB3, ADCY9, LRP3, ARHGAP45, ITPR3, VAV1, UMODL1, PALMD, LOC105379417, ADH1B, LDLRAD2, CYBB, LGALS9, CFHR3, PPP2R3A, SLC23A3, CEBPA, LTBP2, ADGRL4, UPP1, LCN10, SAXO5, SLCO4A1, SPAAR, CFAP184, GABRQ, RIPK3, CDK15, NOD1, TENT5A, TXNRD2, IFI27, IFNLR1, GPR34, FDPS, CCNB1, IKZF1, MS4A4A, PIP4K2A, HSF4, CPEB2, SYNE2, CD247, REELD1, NQO1, SLC13A4, TNXB, RTKN, MAFG, FYB2, CREB5, KEL, SRL, TTC6, STMN4, GJB1, PARD3, HTRA1, TRIM34, HMSD, SLC35F4, CLIC1, TRIM21, NPY2R, STK17B, GLI1, ALPL, SNPH, MGST2, AFAP1L2, CNP, ADM, APOD, TTC34, FGR, CFI, LRMDA, FAM111A, PLCH2, S100A4, TNFSF8, TAGLN2, CFAP91, ZNF878, TMEM255B, ST14, CCM2L, CMTM7, TMEM54, PARP15, FUT1, TAGLN3, MARCOL, NCF2, FAM78A, APOBEC3F, AFAP1L1, PRRG2, RASSF3, SEPTIN4, KRT18, CASP5, LOC107986837, GNG11, BACH1, FAM221A, GSDMC, MAL, CLEC2B, NACAD, ALDH8A1, C16orf54, PRDM1, NPC1L1, PLXNB3, IHO1, TBX1, TM4SF18, ABCA13, LYZ, AKR1C2, SOD3, AMBP, TIE1, XAF1, PROCR, ITGAE, CES4A, ANK3, MARVELD2, NQO2, DCN, PDE3B, SNCB, CCDC68, CD84, CD40, ALDOC, PIK3CG, RAB7B, SBSPON, RIN3, DNAH6, CYP2E1, SLC25A48, TEX50, PLCE1, PSG8, CFAP90, ZNF474, DMBT1, PLP2, ANK2, HLA-A, OASL, PTCHD4, SYNJ2, PSMB8, CMKLR1, DNASE1L1, RAB3B, C1QB, GCLM, ST6GALNAC2, TNFAIP8, CAPZA1, MPZL2, SH3GL3, PDE6B, IL31RA, CYP11A1, ELK1, DTNA, KANK4, TMEFF2, ANO9, LPAR5, CDKN1C, SLC37A2, UBA52, TLR9, ZC3HAV1L, VEGFA, SLC25A6, STAT6, GPX8, CLPP, KCNH8, FLI1, HTR7, RPL41, ADORA1, PRSS12, FBLIM1, SLC13A3, ENTPD3, NMNAT2, C3AR1, TMEM171, TSKU, EVA1B, CFAP65, AGBL2, LARP6
